Paper: PMC6959539
Gene lists read by software from the paper's tables and supplementary files (Rummagene). Names were converted to human gene symbols, whatever the organism studied; row order is not kept.

Column: v1.xml-Table_2-Abbreviation
Genes (7): AP1G1, EGR2, FGFR3, FOXA1, ID1, MMP13, THRB
